Paper: PMC3281846
Gene lists read by software from the paper's tables and supplementary files (Rummagene). Names were converted to human gene symbols, whatever the organism studied; row order is not kept.

Column: pone.0030427.s018.xls-CANCER-Symbol
Caption: respective normalised values will be available at ArrayExpress and are provided in additional files (**Table S11**)  Genes significantly increased or decreased in BEAS-2B vs BEAS-PI3KCA-E545K. Expression microarray (HT-12_V3_0_R1) data were prefiltered to remove genes changing less than 1.5 fold, and a t-test was run to determine significant (p<0.01) changers. A multiple testing correction using the algorithm of Benjamini and Hochberg was used to reduce the false discovery rate. See file attached.(XLS)  Click here for additional data file
Genes (438): RGS2, MET, ACLY, IKBKG, PDPK1, HMGB2, SLC7A5, HPSE, SOCS2, ZFP36, IGFBP7, ABCC3, FBLN5, CDKN1A, UCP2, THBS2, METAP2, RB1, JAG2, CCNB1, GDF15, PPP3R1, MAP2K3, MBNL2, EZH2, PTGES, GAS1, SERPINB5, HSP90B1, LAD1, ADH1A, STAMBP, HAGH, MAOA, MT1G, RUNX3, STIP1, TGFBR3, TPD52L1, DDX17, IL6, MAPK14, TRIM33, PLPP3, KRT19, DUSP6, GPRC5A, MFGE8, IGFBP4, JPT1, ABCA8, GADD45B, PTPRF, S100A11, PLEK2, TPI1, TACSTD2, NPEPPS, ANKRD35, ADIRF, ACTA2, TAOK1, UPP1, SORBS2, SRRM2, PRMT1, SFRP1, GJA1, H2BC5, FOSB, LYN, SERPINE1, KCNJ2, CAV1, HSPA4, VCAN, ALDH1A3, TCEAL4, DSG2, HBEGF, CALD1, S100A14, ITGA3, IGFBP3, CCNL1, TUBA1A, S100A4, DIAPH3, DIAPH1, COL12A1, RUNX1, NUDT1, TRAM1, CFD, BMP2, DDX24, PTGER4, ARAF, INSIG1, CLDN1, CBLC, TIMP2, TRIB1, S100A3, PLAT, STK17B, DYRK2, NOTCH1, RPL4, PIM1, FOXA2, MCM7, EPAS1, MST1R, SRD5A1, SPC25, CDKN2C, ACTG1, FBXW7, ITGA1, TRAPPC2L, ADORA2B, TUBA4A, ASPSCR1, CCNA2, ADRB2, WEE1, SNAI2, STEAP3, PXDN, COBLL1, ABCA5, ZBTB20, CAST, DMBT1, EIF3H, CDH3, ACOT2, SPRY2, SQSTM1, PPIG, MRPS30, SEC22B, ATG4B, SRPX, FBLN1, POLE3, BIRC5, LYAR, LIFR, BST2, PCLAF, CCN2, LPAR1, PDGFD, RABL6, AGPAT2, GGH, PALLD, ATP1B1, PELI1, CENPA, KIF11, DGKA, EGR1, DCK, CD14, CCND1, GALNT18, EYA1, FGG, GSTM1, EPHB2, BNC1, SLC16A5, PDE5A, PDE4D, EFEMP1, ITGB4, DUSP1, ANGPT1, FEN1, KLF9, MSLN, SLC40A1, RAD21, RNASEH2A, AQP11, EXT1, FGFR3, SYT12, EPHA2, CXCL8, EMP1, ARHGDIB, TNC, PTGS2, IER3, SERPINE2, CLCF1, PHGDH, KRT14, TNPO3, ANXA8L1, AXIN2, NOL7, ANXA1, CSNK1E, ATF3, MSMO1, PSMD10, MT2A, S100P, PDGFRL, TYMS, FLT3LG, STAT2, EFNB3, CD59, ITPR3, THBS1, MAPK3, CCN1, PTPRE, C1R, MAD2L1, FABP5, PSMB9, ETV5, BGN, COXFA4L3, TUBB2A, KITLG, PAK1IP1, CXCL2, TIMP3, MAPK13, S100A2, CDC37, CSF3R, RRP12, INVS, MEIS1, IFI27, ST14, LIF, H3-3B, TARBP2, CTSC, HSD17B11, TOMM34, RAD50, CDK10, ZC3H15, KRT7, GOT1, ANGPTL4, BEX2, SUPT5H, GNA11, SRM, CSRP2, FKBP1A, TGFA, LTB4R, AKR1B10, KCNK6, LPAR5, HMMR, CDK12, CTSH, CD74, PHLDA2, AURKB, ITGA6, IGFBP2, AP2S1, GART, ADRA1B, ADARB1, SDHD, NDRG1, EPHB6, SKP2, CDKN2D, BRD2, JUN, SERTAD2, SAFB2, TSPAN4, IFI44L, MICALL1, HES1, SFN, SRPK1, SMARCA2, PFKP, CA2, SERPINB3, SLC1A3, CDK6, ENC1, EDNRA, CAMK2N1, PRDX2, ETV4, TIMP4, TPR, STX2, BEX1, NR1H2, IER2, CKS2, AFAP1, CD82, IRS1, PDGFC, CCND2, IL1B, NCOA7, PBK, ACADS, ADORA1, KPNA2, CXADR, CHEK2, GNG11, F3, CDKN1C, TGFBR2, PLAUR, RRM2, HMOX1, OGG1, PINX1, KRT16, RB1CC1, TJP3, MTHFD1L, BTG2, KRT23, COL7A1, CD1D, CDK2, RAN, BCL11A, ITGB5, RAD51, CD151, PPFIA1, SPINT2, CYBA, JUP, UHRF1, IL1A, SOCS5, LAGE3, FOS, CAVIN2, CD44, UBE2C, DAPK1, ZFHX3, DNAJB4, NCOR2, LRP3, GPX3, SHC1, BCR, CDCA5, E2F2, MVD, DST, LCN2, JUNB, CFB, GOLGA5, FOXO1, MN1, NEK6, SEMA4D, PKM, IL11RA, PIK3CB, PDE7A, SAT1, TNNI2, XPC, MGMT, HMGA1, PDGFRB, LAMA3, CTTN, CYGB, MGLL, NKTR, C1S, DDIT4, TNFRSF12A, SDC1, CDKN2A, TNFSF10, SERPINB2, DUSP5, SYK, TAX1BP1, EIF4B, JAG1, CDKN1B, COL4A6, MAPK12, CEP250, HLA-B, PSME4, ID1, MTCP1, MYC, RFC4, NECTIN2, EFNB1, TEAD4, RBM28, RASSF1, PRKCD, PTHLH, KLF6, SMARCD3, TCP1, FGA, CDH1, STARD13, GADD45A, ARPC5, G6PD, CXCR4, ALDH3A1, IL18, HTRA1

Column: pone.0030427.s018.xls-CELL_GROWTH_AND_PROLIFERATION-Symbol
Genes (346): VCAN, FKBP1A, ATF3, JUN, DUSP1, MGMT, ARAF, TRIM25, STX2, BMP4, CLCF1, LAMP3, RBBP7, FOS, ITGA2, ADRA1B, IFI16, TACC2, ITGA1, ANGPTL4, ITGB2, EZH2, GNA11, EDNRA, ELF3, LIMA1, HMOX1, RAC2, CDKN1A, TGFA, CTBP1, NOLC1, CERT1, MAD2L1, TNC, IGFBP3, CAV2, PIK3CB, HES1, BIN1, MAPK12, MAPK3, STARD13, CCN1, TXNRD1, ANXA1, BCAR3, KLF6, TRIB1, NOTCH1, SERPINE1, CAV1, ZBTB16, SIX5, VLDLR, ALDH3A1, IGFBP4, APP, DLL1, EPHA2, CKS2, MT1A, BTG2, LIFR, STK17B, SEMA4D, CCL20, UCN2, ITGA3, SPRED1, BGN, UHRF1, MVD, ADRB2, IKBKG, GNE, CD276, CD44, B4GALT1, FOXD2, JUNB, CCN2, BID, IGFBP7, CDC37, TGFBR3, LAMA3, CREG1, CXCL2, KIFAP3, PEG10, GAS1, HAS3, IL4R, COL8A1, NT5E, DSG3, PBK, S100P, CDKN2C, PCGF2, LIPG, BIRC5, EMP3, PRKD1, PMP22, PTPRF, LAMB1, SPRY4, PTGES, THBS1, KIF11, FLT3LG, PDGFRB, STUB1, ZFHX3, NDUFAF2, SPRY1, LTB4R, FBLN5, PHIP, CSF3R, CTNNBIP1, WNT7B, CITED2, LRPAP1, SAT1, EIF3H, MFGE8, FOXO1, NTF3, ADORA1, STAMBP, PDE4D, CFB, NREP, CAMK2D, CDKN2A, HMGA1, FOXA2, JAG1, CXADR, RAD51, FASTKD4, RB1CC1, NR1H2, TNFRSF12A, CHEK2, PDGFC, CDKN1C, NUCLEOLIN, PVR, EID2, MAPK14, EPHB2, FABP5, GLI3, SFN, F3, UCHL1, SPOCK1, CDK10, EFNB3, IRF6, FGFR3, CCNA2, IGFBP2, SNAI2, MEIS1, RUNX1, S100A11, TJP2, NASP, XDH, ITGB5, PIM1, DUSP10, PELP1, GADD45A, MST1R, OVOL2, CDKN1B, MBP, COMMD5, SNCA, SRGN, ISL1, CDC25C, ITGB4, GCNT1, ZFP36L1, PLAUR, MYC, PTHLH, IL20RB, SERPINB2, MYBBP1A, BMP2, GDF15, CXCR4, E2F2, SCIN, NCOR2, BCR, TNFRSF6B, SIRPA, PTGS2, TIMP3, SPHK2, KLF9, SLC1A3, MXD3, CCND2, CNTFR, ANGPT1, LPAR1, ERCC1, HBEGF, G6PD, SMARCA2, DUSP22, KITLG, CCND1, RB1, EGR1, ID1, DGKA, PDGFD, SLC7A5, KRT16, BEX2, AXIN2, CDH1, TACSTD2, GNL3, FOSL1, PTGER4, GJA1, TNFRSF25, IL1B, JAG2, EDN1, RUNX3, EBNA1BP2, SKP2, CCNF, IER3, CDKN2D, SERPINE2, SFRP1, GSTM1, PTPRE, PRKCD, MET, SPHK1, NUDC, JUP, FZD9, IL18, CDK2, TGM2, TIMP2, METAP2, HSP90B1, GCAT, CD74, ITGA6, F2RL1, DCK, CDK6, EMP1, YBX3, YBX1, TYMS, CYP2J2, PCLAF, ARID5B, ARTN, EPHB6, IRS1, EFNB1, GPNMB, HS6ST2, TGFB1I1, IL11RA, LIF, CXCL8, SERPINB5, FGFBP1, BST2, IL1A, TGFBI, TGFBR2, TLE4, DRC4, AFAP1, CD14, MT2A, MTCP1, PDPK1, INSIG1, PLEKHO1, IL6, BLZF1, BNC1, PLAT, DDX21, WDR77, TSC22D3, SHC1, LYN, DDX17, SOX9, DDR1, BCAT1, DIAPH1, FIP1L1, MAPT, UBE2C, TNFSF10, SOCS2, RGS2, SIPA1, ADORA2B, SLC29A1, MCM7, TEAD4, FOSB, PRDX2, STAT4, PRR5, SPRY2, SYK, SLK, TNS3, TPR, NFIB, TSPAN3, HMMR, DNAJB4, LCN2, CST6, CD59, MAP7, CD1D, ATP5IF1

Column: pone.0030427.s018.xls-CELL_CYCLE-Symbol
Genes (152): DUSP1, SPRY2, ITGB4, RUNX3, TRIM25, CCNA2, CD44, MAPK3, CCN1, MAPK14, CAV1, JUN, PNN, CDKN1B, TIMP2, MET, E2F2, PIM1, GADD45A, TARDBP, ID1, CCND1, ELOA, LIF, SKP2, USP22, SPC25, PCGF2, UBE2C, FBXO5, GNL3, IFI16, TAF6, FOS, ITGA2, SHC1, CARD10, HBEGF, IRF7, ANXA1, PTPRF, ADRA1B, RUNX1, PRKCD, ALDH3A1, S100A4, POT1, EZH2, IL1B, CDKN1A, DNAJB4, JUNB, PSRC1, USP16, NASP, LYN, CHEK2, HMOX1, APP, IL1A, IRF9, WEE1, ZBTB16, BMP2, SSBP2, SFN, BIRC5, CDKN2A, TYMS, IGFBP3, NCOR2, RAD21, CDC25C, IGFBP2, NOLC1, ZNF365, TRIM33, GAS1, SPHK2, CCNB1, CDH1, HSPA1A, CCNF, MAPK12, SYK, MAD2L1BP, MAD2L1, NOTCH1, COMMD5, PPP1R13B, CAST, AFAP1L2, IER3, KITLG, XPC, ATF3, TPR, FOSL1, SOCS5, PKMYT1, FOXO1, STAT4, FLT3LG, SIPA1, CAMK2N1, BMP4, IRS1, AURKB, RASSF1, CKS2, ZFHX3, IL6, PROS1, RB1, CDK6, TNC, KIF11, FKBP1A, SAC3D1, KATNA1, CDKN2C, CXCL8, PDGFRB, GADD45B, IGFBP7, CDCA5, EDN1, SMARCA2, MYC, KRT19, BCR, UBB, TGFA, CEP250, CDKN2D, SPHK1, THBS1, CKAP5, PTHLH, TNFSF10, CDK2, PLA2G10, MAP3K20, CITED2, SERPINB5, CDKN1C, EGR1, PTGS2, CCND2, RAN, ADORA2B, FASTKD4

Column: pone.0030427.s018.xls-CELL_DEATH-Symbol
Genes (371): SHC1, PARVB, LIF, MAEA, TAF6, AGPAT2, RTKN, SPHK2, PTGS2, NFKBIZ, SERPINB3, CAMK2D, NR1H2, ITGA6, EIF3H, HBEGF, FBXW7, LRPAP1, HMGB2, MAPK12, FBLN1, SRGN, APP, CYBA, ITGB2, TJP2, BMF, EMP3, SERPINB5, DNM1, BMP4, PPP1R13B, CXCR4, BIN1, TGFA, FASTK, DAPK1, LPAR1, IL6, CSTA, SDC4, CCNA2, CDH1, ALDH3A1, TGFBI, S100P, TAX1BP1, JAG2, DUSP6, STAMBP, TIMP3, ROR2, IL4R, TUBA1A, THBS2, MAP2K3, E2F2, PIM1, ADORA1, PAK6, CXCL8, F3, HES1, SRPK1, GDF15, BMP2, TGFB1I1, BCL2L13, TMEM107, MAP3K20, PTPRE, GRINA, STAT4, SYK, PPP3R1, G6PD, SLC1A3, MAD2L1, CDKN2D, NTF3, ADRB2, DUSP1, ID1, AIFM1, EFNB1, CCN2, SPHK1, PPARGC1A, TNNT2, GADD45B, ANGPTL4, ZMAT3, MXD3, BIRC5, CDK2, TGM2, IGFBP2, PCSK9, ZFP36, BID, SMARCA2, SRPX, SPRY2, IFI16, KITLG, FLT3LG, MST1R, PHLDA3, JUNB, STIP1, RAD51, FIP1L1, DFFA, SDHA, MSN, BGN, ACIN1, TLE5, SNCAIP, MAPK13, ITGB4, TNFAIP3, MBP, PTGES, RB1, CNTFR, TXNRD1, RB1CC1, SPC25, PLAUR, NUDT1, UBA7, DKK3, CCN1, DDIT4, BEX2, UBE2C, TAF9, CDC37, A4GALT, PMEPA1, S100A4, CD14, CDK6, MGMT, SH3KBP1, STUB1, CCND1, ITPR3, PRKCD, ISL1, CITED2, STEAP3, TNIP1, SKP2, CDKN1C, PMP22, PEG10, GADD45A, RAD50, NEK6, MET, MAOA, TNFRSF12A, ITGA1, CABLES2, BAG3, CAV1, CYB5A, RAC2, EPHA2, SORBS2, PHLDA1, MEIS1, TNFSF10, EGR1, IGFBP3, EPHB6, DLL1, FOSB, MFGE8, JAG1, CCNB1, TPD52L1, RASSF1, SDC1, PKM, CCT7, SLC25A4, MT2A, HLA-B, CLCF1, NUCLEOLIN, CCT6A, ACSL4, GSR, CD74, CD44, POT1, CCND2, GALNT1, PROCR, IGFBP7, BCLAF1, HMOX1, CDCP1, CDKN2C, MRPS30, PRMT2, IKBKG, MAPK14, TIMP4, CDKN1B, TIPE1, ADORA2B, CYP2J2, BEX3, CXCL2, NCAPG2, MYC, FGFR3, SFRP1, FKBP1A, NCKAP1, SOX9, ITGB5, GJA1, PPP1CA, VCAN, GNL3, PCGF2, OGG1, TNFRSF6B, HMMR, IGFBP4, PHIP, GCNT1, YBX3, PROM2, FOS, PIK3CB, CDKN1A, GLI3, FSTL1, KIFAP3, IL1B, STK17B, JUN, NCOR2, TNC, SIRPA, TRADD, MAPT, KLF6, DUSP22, CWC15, ATF3, BIK, EYA1, LCN2, DDR1, PLAT, SCIN, DDIT3, CD1D, ITGA2, ALDH1A3, BIRC3, XPC, PTHLH, BCR, GNE, S100A11, PDCD2, PALLD, CBX5, CBS, WEE1, YBX1, PELP1, JUP, ANXA1, APRT, CAMK1D, FOSL1, IL18, DHX9, GSTM1, IL1A, PRDX2, PHLDA2, DSG2, EDN1, ATG12, GAS1, XDH, TIMP2, APH1B, SAT1, STXBP1, CTBP1, PTPRF, TRIB1, CHEK2, B4GALT1, CD82, CDC25C, RAI14, FOXO1, FOXA2, TIA1, TNFRSF25, CAST, CHD8, PDCD5, SMARCC1, BTG2, TGFBR2, ST3GAL1, CSNK1E, NEDD9, VPS28, PDGFRB, SNCA, PTGER4, AXIN2, TYMS, NOTCH1, DSP, PDPK1, SERPINE1, SLC47A1, SERPINB2, RUNX1, RUNX3, ACTN4, EMP1, ERCC5, CTTN, ERCC1, ANGPT1, IFT74, NDRG1, APIP, LYN, ZBTB16, IRS1, TCP1, FEN1, CASD1, ESPL1, RAD21, HMGA1, UCP2, CD59, IER3, FCMR, JADE1, SERPINE2, MT1A, HSPA1A, THBS1, SFN, CDKN2A, SNAI2, DUSP10, PRKD1, MAPK3, TGFBR3, SLK, KYAT1

Column: pone.0030427.s018.xls-CELL-TO-CELL_SIGNAL_AND_INTER-Symbol
Genes (110): FXYD5, RAC2, LYN, CCL20, ITGA6, BCR, ANXA1, CSF3R, BGN, ITGB2, DIAPH1, EPAS1, CD151, CYP2J2, CCND1, IRS1, TGFBI, ACTN4, CCN2, HPSE, EGR1, LAMC2, BMP4, APLP2, HBEGF, LRPAP1, COL7A1, CXCR4, TGFBR2, CD82, SOX9, SERPINB5, HAS3, RHOD, PLAUR, CDH1, TNFRSF6B, ADORA1, ITGB4, IL6, SERPINB2, KRT16, CD59, CDKN2A, DKK3, PNN, PALLD, PARVB, TGM2, IL18, PLTP, PLA2G10, IGFBP7, MET, MAEA, HES1, THBS1, KITLG, CCN1, MYC, ITGA2, ANGPT1, EPHA2, IL1B, LIPG, JUP, F3, APP, ITGA3, EFNB1, LAMA3, SIRPA, ACTA2, NEDD9, ADRB2, MAD2L1, VCAN, ARHGEF4, RASSF1, AFAP1, EDIL3, DSG2, CXCL2, PLPP3, CD44, NECTIN2, CDCP1, THBS2, IL1A, FBLN5, TNC, ELF3, SIPA1, ITGB5, CST6, ITGA1, FGG, LTB4R, SDC1, JAG1, LIF, SYK, CDH3, PRDX2, MYH9, B4GALT1, TIMP3, DSG3, CXCL8, FGA

Column: pone.0030427.s018.xls-CELLULAR_MOVEMENT-Symbol
Genes (189): EHD1, TPR, NUCLEOLIN, S100P, EPHA2, IL1B, LRPAP1, SLC1A3, ITGA3, CSF3R, SLC37A4, CXCR4, MAP2K3, GDF15, CYP2J2, MESP1, TIMP3, SYK, MET, SDC1, LCN2, PLAUR, FBLN5, IGFBP2, FLT3LG, LTB4R, SDCBP, F2RL1, ETV5, TNFRSF12A, TGFA, LAMB3, CTBP1, MYC, SNAI2, CXCL2, SLC3A2, IKBKG, ZBTB16, PIK3C2A, EFNB1, HOXB2, IGFBP4, IL1A, CD82, SERPINE1, VCAN, RASSF1, HMMR, SPRY4, LPAR1, MYH9, NT5E, MAPK12, THBS1, ITGB5, CD99L2, BCAR3, ITGA1, SERPINB2, PIM1, CCN2, NCKAP1, ITGB2, FGA, KATNA1, RUNX3, ARHGEF4, EDN1, MAP2, EDIL3, TNFRSF25, KITLG, HBEGF, ANXA1, HAS3, IL6, SHC1, CD44, IRS1, SPHK1, CDKN2A, NREP, PMP22, IGFBP3, DUSP1, PRKCD, JUP, APLP2, PTPRF, DIAPH1, PLPP3, EFNB3, DDR1, CD151, F3, PDGFD, MAPK3, CCN1, IL18, GCNT1, THBS2, PLAT, RAC2, DCBLD2, ADORA1, TIMP2, CXCL8, SDC4, S100A2, OVOL2, ANGPTL4, NEDD9, CCL20, CTTN, RHOD, PLXNA1, MGLL, LAMA3, ISL1, ANGPT1, EPHB2, TNFRSF6B, KRT6A, PTHLH, SPRY2, PIK3CB, PROCR, ID1, FOXO1, ITGA6, CDKN1B, TNC, DMBT1, BCR, PDE4D, SEMA4D, PPFIA1, ARHGDIB, LYN, ITGA2, EGR1, PVR, SIRPA, HPSE, PALLD, CDKN1A, ITGB4, MAPK14, LIMS2, APP, BMP4, CCND1, MAPT, SPHK2, COL7A1, ADRB2, SERPINB3, TGM2, TNFSF10, CAV1, CDH1, GLI3, PTGS2, LAMC2, TGFBR2, ETV4, TGFBI, KRT16, SERPINE2, PDPK1, MST1R, CST6, LAMB1, JAG1, GADD45A, G6PD, GNA11, PLA2G10, PTGER4, GJA1, NTF3, SFRP1, B4GALT1, CITED2, TSPAN3, AFAP1, XDH, PDGFRB

Column: pone.0030427.s018.xls-CELL_MORPHOLOGY-Symbol
Genes (94): NPEPPS, MST1R, ITGA3, GMCL1, KRT16, ITGA6, NTF3, IL6, TGFA, CDKN1A, STARD13, SFRP1, SYTL2, RB1, BCR, IL1A, TACC2, PEG10, EFNB3, NECTIN2, BMP4, RHOD, IGFBP2, ANXA1, KATNA1, TGFBR2, SHC1, CITED2, CCND1, MAPT, TIMP3, CCNA2, SERPINE1, PTPRE, ATF3, HAS3, ACTN4, CAV1, IGFBP3, LIF, APP, CDH1, AIFM1, RAD21, JUNB, PDGFRB, SOX9, PHLDA1, CDKN1C, LPL, JUN, CDC42EP5, TNC, PLAUR, PRKCD, CDKN2A, LPAR1, RASSF1, MET, CDCP1, PRDX2, KTN1, CD59, TGFB1I1, ZNF385A, FERMT2, TPR, BNC1, DKK3, E2F2, MYC, IL18, SDC4, EDN1, GDF15, EGR1, PMP22, PALLD, FOS, IL1B, FOXO1, CD44, FBLIM1, MAP2K3, IGFBP7, FOSL1, IRF6, EFNB1, KITLG, ZBTB16, SERPINB5, SIRPA, LCN2, GJA1
